Gene lists read by software from the paper's tables and supplementary files (Rummagene). Names were converted to human gene symbols, whatever the organism studied; row order is not kept.

Genes (50): NRP1, TBX21, CD86, LAG3, CD19, CD8A, CCR8, CD68, STAT1, CSF1R, ITGAM, BCL6, NOS2, FOXP3, CD8B, KIR2DL1, KIR2DL4, CTLA4, IL17A, CD3E, KIR3DL3, KIR2DL3, KIR2DS4, GZMB, STAT6, CD27, CD2, KIR3DL2, IFNG, PDCD1, STAT5B, STAT4, CD3D, CD163, TGFB1, IRF5, CD1C, IL21, CD79A, PTGS2, STAT3, ITGAX, GATA3, STAT5A, CD14, CCR7, KIR3DL1, HAVCR2, CEACAM8, TNF
Column: SRT-30-e70096.nxml-TABLE_3-Marker_genes

Paper: PMC11447639
